Gene lists read by software from the paper's tables and supplementary files (Rummagene). Names were converted to human gene symbols, whatever the organism studied; row order is not kept.

Genes (10): CCR3, CCR1, CCR7, CCR8, CCR2, CCR4, CCR5, CCR6, CCR10, CCR9
Column: ijms-25-13740.nxml-Table_1-Receptor

Genes (7): CXCR5, CXCR3, CXCR1, CXCR6, CXCR2, ACKR3, CXCR4
Column: ijms-25-13740.nxml-Table_2-Eceptor

Paper: PMC11678861
